Paper: PMC7982650 (part 37 of 45)
Source: Rummagene, which extracts columns of genes from supplementary tables. Genes are given as human symbols even where the study used another organism, and not in the table's order.

Column: Data_Sheet_2.xlsx-Table_S8-Unnamed_5
Caption: (Ishigaki et al., 2020). The details of the two GWAS data are provided in **Supplementary Table 1**  Click here for additional data file
Genes (1985): AAK1, AAMP, ABCA2, ABCB1, ABCF1, ABCF2, ABHD10, ABHD13, ABHD15, ABHD17A, ABHD17B, ABI3, ABR, ABRACL, ABT1, ACAA1, ACAA2, ACADS, ACAP1, ACAP2, ACBD6, ACIN1, ACLY, ACP5, ACSL5, ACSS1, ACTB, ACTG1, ACTL6A, ACTN4, ACTR1A, ACTR1B, ACTR3, ADAM8, ADAMTS17, ADCY7, ADGRE5, ADGRG3, ADGRG5, ADIPOR2, ADPRS, ADRB1, ADRB2, ADSL, AFF4, AGAP2, AGK, AGPS, AGTPBP1, AGTRAP, AHSA1, AIMP2, AKAP13, AKAP5, AKNA, AKT1, ALDH3A2, ALG1, ALG3, ALG5, ALG8, ALOX5AP, AMT, ANAPC10, ANAPC16, ANKDD1A, ANKRD17, ANKRD27, ANKRD37, ANKRD44, ANP32A, ANP32E, ANTKMT, ANXA2R, ANXA6, AOAH, AP1S3, AP2B1, AP3B1, AP4B1, AP4M1, APBA2, APBB1IP, APIP, APMAP, APOBEC3C, APOBEC3D, APOBEC3F, APOBEC3G, APOBEC3H, APOBR, APOL6, APPL1, APPL2, APRT, AQR, ARAP1, ARAP2, AREG, ARF1, ARF4, ARF6, ARHGAP11A, ARHGAP12, ARHGAP18, ARHGAP30, ARHGAP45, ARHGAP9, ARHGDIA, ARHGDIB, ARHGEF1, ARHGEF3, ARID1B, ARID3B, ARID4B, ARID5A, ARK2C, ARLN, ARMC2, ARPC2, ARPC3, ARPC4, ARPC5L, ARSG, ASH1L, ASPSCR1, ATAD2, ATG16L1, ATG4D, ATG5, ATL3, ATM, ATP2A3, ATP5F1E, ATP5IF1, ATP5MC1, ATP5MF, ATP5PB, ATP6V0D1, ATP6V0E1, ATP6V1D, ATP6V1E1, ATP8A1, ATP8B4, ATXN10, ATXN2, AUP1, AZI2, B3GAT3, B3GNT7, B4GALT4, B4GALT6, B4GALT7, BAALC, BABAM2, BAG1, BAG6, BANF1, BAZ1B, BBC3, BBLN, BCAS4, BCAT2, BCCIP, BCL2A1, BCL2L1, BCO2, BET1, BET1L, BFAR, BIN2, BIN3, BLCAP, BLM, BLVRA, BMAL1, BNIP2, BOD1, BOD1L1, BORCS8, BPNT2, BRD2, BRD4, BRD8, BRMS1, BSG, BST2, BTBD1, BTBD10, BTF3L4, BTG1, BTG2, BTG3, BTN2A2, BTN3A2, BUB3, BYSL, BZW1, C11orf21, C12orf75, C15orf40, C16orf54, C17orf58, C19orf12, C1RL, C1orf122, C1orf21, C1orf35, C1orf56, C2orf76, C5orf63, C8orf33, C9orf78, CA13, CAB39, CABIN1, CACUL1, CACYBP, CALM1, CALM3, CALR, CAMK2D, CAMTA2, CAP1, CAPN12, CAPRIN1, CAPZB, CARD11, CARD8, CARHSP1, CARMIL2, CARS1, CASP10, CASP3, CASP4, CBLB, CBX3, CCDC107, CCDC12, CCDC127, CCDC167, CCDC174, CCDC28B, CCDC69, CCDC71, CCDC82, CCDC88B, CCDC88C, CCL25, CCL3, CCL3L3, CCL4, CCL4L2, CCL5, CCM2, CCNC, CCND2, CCND3, CCNDBP1, CCNG2, CCNH, CCNJL, CCNT2, CCS, CCSER2, CCT8, CD160, CD164, CD2, CD244, CD247, CD2AP, CD300A, CD38, CD48, CD53, CD58, CD63, CD69, CD7, CD96, CDC16, CDC26, CDC37L1, CDC42SE1, CDC42SE2, CDC73, CDHR1, CDIP1, CDIPT, CDK10, CDK2AP2, CDK5R1, CDKN1B, CDKN2C, CDKN2D, CDYL, CEBPD, CELF2, CEMIP2, CENATAC, CEP126, CEP250, CEP78, CERS4, CFAP410, CFL1, CFLAR, CGAS, CGRRF1, CHAMP1, CHCHD2, CHCHD4, CHI3L2, CHIC2, CHLSN, CHMP4A, CHMP5, CHN2, CHST11, CHST12, CHST2, CHURC1, CINP, CIRBP, CISD2, CISD3, CITED2, CKLF, CKS2, CLASRP, CLCN3, CLDND1, CLDND2, CLEC2B, CLIC1, CLIC3, CLIP4, CLK1, CLNK, CLOCK, CLPP, CLPTM1, CLPTM1L, CLSTN3, CMC1, CMC2, CMTM3, CMTM7, CNN2, CNOT10, CNOT6L, CNOT7, CNP, CNR2, COA1, COA4, COA6, COG2, COL23A1, COLGALT2, COLQ, COMMD1, COMMD3, COMMD4, COMMD6, COMMD7, COMMD9, COPE, COPG1, COPS7A, COPS9, COPZ1, COQ6, COQ8A, COQ9, CORO1A, CORO7, COX11, COX14, COX20, COX8A, CPNE1, CPT1A, CRACR2A, CRACR2B, CRBN, CREBRF, CRTAM, CRYZL1, CSF2, CSK, CSNK1D, CST7, CTDP1, CTSC, CTSD, CTSO, CTSW, CUEDC2, CUTA, CWC15, CWC25, CXCR6, CXXC5, CYB5D2, CYBA, CYBC1, CYC1, CYCS, CYFIP2, CYLD, CYRIB, CYSLTR2, CYTH4, CYTIP, DAP3, DAPK2, DAPK3, DAXX, DBI, DBNL, DCAF6, DCBLD1, DCK, DCP1A, DCP2, DCTN2, DCTPP1, DDB1, DDHD1, DDIT4, DDX17, DDX41, DDX42, DDX5, DDX52, DECR1, DEF6, DEMA1, DENND1B, DENND1C, DENND2D, DERA, DERL1, DESI1, DESI2, DGCR6L, DGKD, DGKZ, DGUOK, DHRS1, DHRS3, DHRS7, DHX30, DHX36, DIPK2A, DIS3, DLG1, DLG5, DMAC1, DNAAF2, DNAJB14, DNAJB6, DNAJC1, DNAJC13, DNAJC30, DNAJC4, DNAJC8, DNASE1, DNM1L, DNM2, DNMT1, DNTTIP1, DNTTIP2, DOCK8, DOK1, DOK2, DPAGT1, DPF3, DPH3, DPM1, DPM3, DPP9, DRAP1, DRAXIN, DRG1, DTX2, DTYMK, DUSP10, DUSP2, DUSP6, DZIP3, E2F3, EAF1, ECH1, ECHDC1, EDEM2, EEA1, EEF1AKMT1, EFHD2, EFR3A, EFTUD2, EHBP1, EHD1, EIF2A, EIF2B5, EIF3B, EIF3G, EIF4A1, EIF4EBP2, EIF4G1, EIF4H, ELF1, ELOA, ELOF1, ELOVL6, ELP2, EMB, EMC4, EMC7, EML2, ENO1, ENPP4, ENPP5, ENSA, ENTPD6, EOMES, EPG5, EPS8L2, EPYC, ERCC1, ERGIC1, ERGIC2, ERN1, ERP44, ETFRF1, ETS1, EVL, EXOC1, EXOC4, EXOC5, EXOSC1, EXOSC7, EXOSC8, EXPH5, EYA3, FAAP20, FAM107B, FAM117A, FAM133B, FAM174C, FAM177A1, FAM204A, FAM3C, FAM43A, FAM53C, FANCA, FASLG, FASTK, FBH1, FBL, FBP1, FBXO11, FBXO2, FBXO34, FBXO44, FBXO6, FCER1G, FCMR, FCRL3, FCRL6, FCRLB, FDX1, FECH, FEN1, FERMT3, FEZ1, FGD3, FGFR1OP2, FGR, FH, FHIT, FHL3, FHOD1, FIBP, FKBP11, FKBP4, FLII, FMNL1, FNBP1, FRA10AC1, FSD1, FTSJ3, FUCA2, FUS, FXN, FYB1, FYN, FYRD1, FYTTD1, G2E3, GABARAPL1, GABPB1, GADD45B, GALNT1, GALNT11, GALNT3, GAR1, GATA3, GATAD2A, GBP2, GCDH, GCH1, GCHFR, GCLC, GDE1, GET3, GFER, GFI1, GFM1, GFOD1, GFUS, GGA1, GHITM, GIMAP4, GIMAP6, GIMAP7, GLB1, GLCCI1, GLE1, GLIPR1, GLIPR2, GLMN, GLRX5, GLS, GLYR1, GMCL1, GMFB, GMFG, GMIP, GNA13, GNG2, GNGT2, GNLY, GNPTAB, GOLGA3, GOLGA4, GOLGA5, GOLGA8B, GOLGA8M, GOLGA8N, GOLGA8Q, GOLGA8R, GOLIM4, GON7, GOSR1, GOSR2, GPATCH2, GPATCH2L, GPBP1, GPHRB, GPN3, GPR18, GPR65, GPR68, GPSM3, GRAMD1A, GRAMD2B, GREM2, GRIK4, GRK6, GRSF1, GSAP, GSPT1, GSTM2, GSTP1, GTF2A2, GTF2F1, GTF3C2, GTPBP8, GUCD1, GUK1, GUSB, GYG1, GYPC, GZMA, GZMH, GZMK, GZMM, H1-10, H1-2, H1-4, H2AC25, H2AX, H2AZ1, H2BC9, H3-3B, HAGH, HAGHL, HAPSTR1, HAUS2, HAVCR2, HBS1L, HCLS1, HCST, HDAC1, HDAC10, HDAC2, HDAC3, HDAC9, HDDC2, HDHD3, HECTD1, HELB, HELZ, HEMGN, HENMT1, HES6, HIGD1A, HIKESHI, HIPK1, HIRA, HK1, HLA-A, HLA-B, HLA-C, HLA-E, HLA-F, HLA-G, HMBS, HMGB1, HMGCL, HMGN1, HMGN3, HMOX2, HNRNPA0, HNRNPA1, HNRNPA2B1, HNRNPC, HNRNPF, HNRNPH3, HNRNPK, HNRNPM, HNRNPUL1, HNRNPUL2, HOPX, HOXA10, HOXA9, HSCB, HSH2D, HSP90AA1, HSPA8, HSPA9, HSPBP1, HTRA2, HUS1, IARS2, IBTK, ICAM1, ICAM3, ID2, IDH1, IDI1, IDUA, IER2, IER3IP1, IFI16, IFI35, IFITM1, IFITM2, IFNAR2, IFNG, IFNL1, IFT25, IFT52, IKZF1, IKZF3, IL12RB2, IL16, IL18R1, IL18RAP, IL27RA, IL2RB, ILKAP, IMPACT, ING1, ING3, INPP4A, INPP5B, INPP5D, INSIG1, INSIG2, INTS10, INTS6, IP6K2, IPCEF1, IQGAP1, IQGAP2, IRAG2, IRAK2, IRF1, IRF2, IRF2BPL, IRF3, IRF8, ISCA2, ISG20, IST1, ITCH, ITFG1, ITGA4, ITGAE, ITGAL, ITGB2, ITK, ITM2C, JADE1, JAK1, JAKMIP1, JAKMIP2, JARID2, JTB, KAT5, KAT6B, KCNAB2, KCNN1, KCNQ5, KCTD10, KCTD20, KCTD5, KDELR2, KDM5A, KDM5B, KDM6B, KHDRBS1, KHNYN, KIAA0930, KIAA1191, KIDINS220, KIF18A, KIF21B, KIF2A, KIFBP, KIN, KIR2DL4, KIR3DL2, KLC1, KLF10, KLF12, KLHDC4, KLHL8, KLRB1, KLRC1, KLRC2, KLRC3, KLRC4, KLRD1, KLRF1, KLRK1, KMT2D, KMT2E, KMT5B, KPNA3, KRAS, KRCC1, KRI1, KRT81, KRT86, L3MBTL4, LAMTOR3, LARP1B, LARP7, LASP1, LAT, LAT2, LAX1, LBH, LCK, LCP1, LCP2, LDLRAD4, LGALS9C, LIF, LIMD2, LIMK1, LINGO3, LITAF, LLPH, LMAN2, LMNB1, LMO4, LNPEP, LPCAT1, LPCAT3, LPIN1, LPIN2, LPXN, LRCH1, LRFN1, LRIF1, LRRC59, LRRC69, LSM5, LSM6, LSP1, LTA, LUC7L3, LY6E, LY9, LYN, LYRM1, LZTFL1, MACO1, MAD1L1, MAD2L2, MAF1, MAFF, MALSU1, MANF, MAP3K8, MAPK1, MAPK13, MAPK14, MAPRE1, MAPRE2, MARK3, MATK, MBD5, MBIP, MBNL1, MBOAT7, MBP, MCRIP2, MCTP2, MDM2, ME2, MEAF6, MECR, MED13, MED21, MED29, MED7, MED8, MEPCE, METAP2, METTL15, METTL22, METTL23, METTL25B, METTL5, METTL9, MEX3C, MGMT, MIA3, MIB1, MIB2, MICAL2, MIDN, MIEF1, MIF, MINDY2, MIOS, MIS18BP1, MITD1, MIX23, MLC1, MLLT10, MLLT6, MLST8, MLX, MMP23B, MMP24OS, MMS19, MOAP1, MOB1A, MOB2, MOB3A, MPC1, MPG, MPHOSPH10, MPND, MPV17, MRPL10, MRPL11, MRPL12, MRPL13, MRPL16, MRPL18, MRPL22, MRPL36, MRPL37, MRPL39, MRPL4, MRPL40, MRPL41, MRPL42, MRPL43, MRPL44, MRPL48, MRPL53, MRPL54, MRPL55, MRPL58, MRPS14, MRPS17, MRPS18A, MRPS18C, MRPS2, MRPS28, MRPS33, MRPS5, MRPS6, MRPS9, MSI2, MSL1, MTA3, MTAP, MTCH2, MTHFD2L, MTMR14, MTX2, MVP, MXD4, MYBL1, MYDGF, MYL11, MYL12A, MYLIP, MYO1F, MYO1G, MYO5A, MZF1, N4BP2L2, NAA16, NAA40, NAALADL1, NADK, NAP1L4, NAPG, NARF, NAT9, NAXE, NBR1, NCALD, NCAM1, NCOA1, NCOR1, NCR1, NCR3, NCR3LG1, NDUFA12, NDUFA3, NDUFA5, NDUFA7, NDUFAB1, NDUFAF1, NDUFAF3, NDUFAF8, NDUFB2, NDUFB8, NDUFS2, NDUFS7, NDUFS8, NDUFV1, NEDD8, NEDD9, NEIL1, NELFCD, NEO1, NFIL3, NFKBIA, NFKBIB, NFKBID, NFKBIL1, NFU1, NFYB, NGLY1, NHERF1, NIF3L1, NIT1, NKAPD1, NKG7, NKIRAS1, NKTR, NLRC3, NLRP2, NMT1, NMT2, NMUR1, NOAZFP, NOC4L, NOL12, NOL8, NPEPPS, NPLOC4, NPRL2, NR1H2, NR4A2, NRAS, NSL1, NSMCE2, NSMCE4A, NSRP1, NSUN5, NT5C, NUCB2, NUCLEOLIN, NUDT16L1, NUDT4, NUDT8, NUFIP2, NUP210, NUP50, NUP58, NXF1, OAT, OCIAD2, OGA, OGFOD2, OGG1, OPTN, ORAI2, ORAI3, ORMDL3, OSBPL2, OSBPL8, OSBPL9, OST4, OSTF1, OTULINL, OXR1, OXSR1, P2RX4, P2RY11, PA2G4, PABIR1, PABPC1, PAFAH2, PAICS, PAIP2, PAQR6, PARK7, PARL, PARP1, PARP2, PARP8, PARVG, PAXX, PBRM1, PBX3, PCBD2, PCBP1, PCED1B, PCGF1, PCID2, PCM1, PCMTD2, PCNA, PCSK7, PCYT1A, PDCD4, PDCD6, PDCD6IP, PDE4A, PDE6B, PDE7A, PDGFD, PDHX, PDIA3, PDK2, PDLIM2, PDPK1, PDS5A, PDS5B, PDXK, PES1, PET117, PEX2, PFDN2, PFN1, PGGHG, PGGT1B, PGM2, PHF20, PHF3, PHKG2, PHTF1, PHYKPL, PIF1, PIGBOS1, PIGK, PIGS, PIGT, PIH1D1, PIK3CD, PIK3CG, PIK3IP1, PIK3R1, PILRB, PIM1, PIN1, PIP4K2A, PIP4P1, PITPNC1, PITRM1, PLAAT2, PLAAT3, PLAAT4, PLAC8, PLCG2, PLCH2, PLEK, PLEKHF1, PLGRKT, PLIN3, PMAIP1, PMF1, PMPCA, PMPCB, PNKD, PNN, PNPLA2, PNPLA8, PNRC1, POC1B, POGK, POGLUT3, POGZ, POLD2, POLD4, POLDIP2, POLG, POLR1C, POLR2G, POLR2H, POLR2L, POMC, POP4, POP7, PPARA, PPCS, PPFIA1, PPIAL4G, PPIE, PPM1B, PPM1G, PPM1K, PPME1, PPP1CA, PPP1CC, PPP1R10, PPP1R12A, PPP1R15A, PPP1R16B, PPP1R18, PPP1R2, PPP1R35, PPP2R2A, PPP2R2B, PPP3CC, PPP6R1, PRADC1, PRDM1, PRDX5, PRELID1, PRF1, PRKACB, PRKAR2A, PRKCA, PRKCH, PRKCQ, PRKD2, PRMT5, PRMT9, PRPF19, PRPF38B, PRPF6, PRPF8, PRR13, PRR14L, PRR4, PRR7, PRRC1, PRRC2A, PRRC2C, PRSS57, PSD4, PSMA4, PSMA5, PSMA7, PSMB10, PSMB8, PSMB9, PSMC2, PSMC3, PSMD11, PSMD12, PSMD13, PSMD7, PSMD8, PSME1, PSME2, PSMG1, PSMG3, PSTPIP1, PTAR1, PTBP1, PTBP3, PTGDR, PTGER2, PTGER4, PTK2B, PTMA, PTP4A1, PTPMT1, PTPN11, PTPN12, PTPN2, PTPN22, PTPN4, PTPN6, PTPN7, PTPRC, PTPRE, PVRIG, PWP1, PYHIN1, PYM1, QSOX1, QTRT1, R3HDM2, RAB11FIP1, RAB14, RAB21, RAB22A, RAB27A, RAB27B, RAB29, RAB2A, RAB37, RAB5A, RAB8A, RAB8B, RABEP2, RABEPK, RABGAP1L, RABL2B, RAC2, RAD9A, RALGAPA2, RALY, RAN, RANBP2, RANGRF, RAP1B, RAP1GDS1, RARS1, RARS2, RASA1, RASA2, RASAL3, RASGEF1A, RASGRP1, RASSF1, RASSF5, RBBP4, RBBP8, RBCK1, RBL2, RBM18, RBM22, RBM25, RBM38, RBM39, RBM4, RBM42, RBM6, RBM8A, RBMXL1, RCBTB2, RCHY1, RCN2, RCSD1, REEP4, REL, RERE, REV1, REV3L, RFC1, RFC2, RFC4, RFT1, RFXANK, RGL2, RGL4, RGS1, RGS14, RGS17, RHBDD2, RHBDD3, RHBDF2, RHEBL1, RHOBTB3, RHOC, RHOF, RHOG, RHOH, RICTOR, RIN3, RINL, RIOK3, RIT1, RMDN1, RMDN3, RNASEH2B, RNF10, RNF125, RNF126, RNF145, RNF166, RNF167, RNF187, RNF213, RNF5, RNF7, RNPEPL1, RNPS1, RO60, RORA, RORB, RPA2, RPA3, RPAP2, RPF2, RPIA, RPL22L1, RPL39L, RPRD1A, RPS27, RPS29, RPS6KA1, RPS6KA5, RPSA, RRAGA, RRAGC, RRP1B, RSF1, RSPRY1, RSRP1, RTCB, RTF1, RUNX1, RUNX2, RUNX3, RUVBL2, RWDD2B, RXRA, S100PBP, S1PR2, S1PR4, S1PR5, SACM1L, SAMD3, SAMD9, SAMD9L, SAMM50, SAP30L, SAR1A, SAR1B, SASS6, SATB1, SAYSD1, SBF2, SCAF4, SCAMP4, SCAPER, SCML4, SCNM1, SCO1, SCOC, SCX, SDHAF2, SDHD, SEC13, SEC22C, SEC23IP, SEC24B, SECISBP2L, SELENOK, SELENOT, SEMA4D, SENP6, SENP7, SERBP1, SERPINA11, SERPINE2, SERTAD3, SESN1, SET, SF3A1, SF3A3, SF3B3, SFI1, SFMBT2, SFT2D1, SGTA, SH2D1B, SH2D2A, SH3BP1, SHARPIN, SHFL, SHISAL2A, SHMT2, SIDT1, SIGIRR, SIGLEC7, SIGMAR1, SIK3, SIN3A, SIPA1, SIRT2, SIRT6, SIVA1, SKAP1, SKAP2, SKIC3, SKIL, SLA, SLA2, SLAMF6, SLAMF7, SLC15A4, SLC16A3, SLC16A6, SLC25A1, SLC25A20, SLC25A38, SLC25A39, SLC25A45, SLC25A46, SLC30A5, SLC30A7, SLC35B1, SLC35C1, SLC37A3, SLC38A1, SLC38A7, SLC39A4, SLC39A7, SLC46A3, SLC4A1AP, SLC67A1, SLFN12L, SLFN13, SLFN5, SLTM, SMAD4, SMAD5, SMAGP, SMARCA4, SMARCC2, SMARCD1, SMG7, SMIM24, SMIM7, SMKR1, SMPD3, SMPDL3B, SMU1, SNAP23, SNAP29, SNAPIN, SND1, SNF8, SNRNP25, SNRPA, SNRPB, SNRPD2, SNTB1, SNUPN, SNX1, SNX10, SNX18, SNX20, SOAT1, SOCS1, SON, SPATA13, SPATA20, SPATA33, SPATC1L, SPECC1, SPEN, SPN, SPON2, SPPL3, SPRY2, SPRYD3, SPTSSB, SQOR, SQSTM1, SRA1, SREK1, SREK1IP1, SRFBP1, SRGN, SRP19, SRP72, SRPRA, SRPRB, SRSF2, SRSF3, SRSF5, SRSF7, SRSF9, SS18, SS18L2, SSBP4, ST3GAL1, ST3GAL4, ST6GALNAC6, ST8SIA4, STAG1, STAMBPL1, STAP1, STARD3, STARD3NL, STARD7, STARD9, STAT2, STAT4, STAU2, STK10, STK16, STK17A, STK17B, STK25, STK39, STK4, STMN1, STN1, STOM, STOML2, STRBP, STX10, STX11, STX17, STX18, STX8, STXBP3, STYX, SUB1, SUGT1, SUMF1, SUMO1, SUN2, SUPT3H, SUPT4H1, SUSD6, SWSAP1, SYCP3, SYNCRIP, SYNGR1, SYNGR3, SYNJ2BP, SYNRG, SYTL1, SYTL2, SYTL3, TACO1, TADA3, TAF13, TAF7, TAGAP, TANC2, TAP1, TAP2, TAPBP, TARBP2, TARS1, TASOR2, TATDN1, TBC1D10C, TBC1D31, TBCB, TBCC, TBL2, TBPL1, TBX21, TC2N, TCIRG1, TCP1, TDG, TDP1, TENT5C, TERF2IP, TES, TESC, TET2, TEX264, TEX30, TFDP2, TFPT, TGFA, TGFB1, TGIF2, THAP4, THAP7, THEMIS2, THOC3, THOC5, THRAP3, THUMPD1, THYN1, TIGIT, TIMCC, TIMM9, TIMMDC1, TINF2, TIPARP, TLE1, TLE5, TLN1, TLNRD1, TM2D1, TM9SF4, TMA7, TMC6, TMC8, TMED3, TMED5, TMED7, TMEM120B, TMEM126A, TMEM131, TMEM131L, TMEM141, TMEM14B, TMEM156, TMEM161A, TMEM165, TMEM175, TMEM179B, TMEM183A, TMEM192, TMEM216, TMEM218, TMEM229B, TMEM230, TMEM259, TMEM33, TMEM71, TMEM87A, TMF1, TMIGD2, TMUB2, TMX2, TMX4, TNFAIP8, TNFRSF18, TNFSF14, TNIK, TNKS, TOB2, TOGARAM2, TOLLIP, TOMM5, TOP2B, TOR1A, TOR3A, TOX, TOX2, TOX4, TPGS2, TPI1, TPM3, TPST2, TRAF3IP3, TRAF5, TRAK2, TRAM1, TRAPPC1, TRAPPC10, TRAPPC3, TRAPPC6A, TRIB2, TRIM22, TRIM38, TRIM44, TRIM5, TRIM59, TRIP11, TRIP12, TRIR, TRIT1, TRNT1, TRPT1, TRPV2, TRUB2, TSC22D4, TSEN15, TSEN54, TSLIG2, TSLIG3A, TSLIG3B, TSN, TSPAN32, TSPAN5, TSPYL1, TSR3, TSTD1, TTC13, TTC14, TTC17, TTC38, TTC39B, TTF1, TUBA4A, TUBB, TUSC2, TXK, TXLNA, TXNDC11, TXNIP, TXNL4A, TYROBP, TYW3, TZMP1, UBA3, UBA5, UBAC2, UBALD1, UBALD2, UBAP1, UBASH3A, UBASH3B, UBB, UBE2D2, UBE2D3, UBE2E1, UBE2H, UBE2L3, UBE2L6, UBE2M, UBE2W, UBE2Z, UBE3A, UBE4B, UBL5, UBTF, UBXN7, UCKL1, UFD1, UGP2, UNC13D, UNC93B1, UNG, UNK, UQCR10, UQCRC2, UQCRFS1, UQCRHL, UROS, USB1, USF2, USO1, USP10, USP20, USP28, USP33, USP44, UST, UTP23, UTP6, UTRN, UTS2, UXS1, VAC14, VAMP2, VAMP8, VARS1, VASP, VAV3, VCF1, VCP, VIPR2, VMA12, VPS13C, VPS25, VPS26A, VPS26C, VPS28, VPS37B, VPS51, VRK1, WAC, WASHC2C, WASHC3, WBP1L, WBP2, WDR36, WDR45B, WDR54, WDR6, WDR82, WDR83OS, WDSUB1, WEE1, WHAMM, WIPF1, WIPI1, WWOX, WWP2, XAF1, XBP1, XCL1, XCL2, XPNPEP3, YAF2, YARS1, YDJC, YEATS4, YES1, YLPM1, YPEL1, YPEL3, YTHDF2, YWHAQ, YWHAZ, ZAP70, ZBP1, ZBTB16, ZBTB38, ZBTB4, ZC3H11A, ZC3H12A, ZC3H14, ZC3H7A, ZCCHC10, ZCCHC9, ZDHHC3, ZDHHC7, ZFAND3, ZFP36, ZFP36L2, ZFP91, ZFPL1, ZFYVE19, ZMAT5, ZNF217, ZNF22, ZNF24, ZNF257, ZNF267, ZNF281, ZNF296, ZNF326, ZNF331, ZNF394, ZNF414, ZNF44, ZNF451, ZNF544, ZNF576, ZNF595, ZNF622, ZNF638, ZNF644, ZNF652, ZNF668, ZNF677, ZNF688, ZNF721, ZNF74, ZNF75A, ZNF770, ZNF800, ZNF821, ZNF827, ZNF853, ZNF92, ZRANB2, ZSWIM7, ZZEF1

Column: Data_Sheet_2.xlsx-Table_S8-Unnamed_6
Caption: (Ishigaki et al., 2020). The details of the two GWAS data are provided in **Supplementary Table 1**  Click here for additional data file
Genes (1917): AARS1, AARSD1, ABAT, ABCB4, ABCC1, ABCE1, ABHD14B, ABHD3, ABI1, ABRAXAS2, ACADM, ACADSB, ACAP1, ACBD3, ACOT8, ACP5, ACTR3, ACTR3C, ACTR8, ADAM19, ADAM28, ADAMTS6, ADD2, ADD3, ADK, ADNP, ADPGK, ADPRH, ADPRM, ADTRP, AEN, AFF3, AFTPH, AGMAT, AGO3, AGPAT5, AIDA, AIM2, AIP, AK9, AKAP10, AKAP13, AKAP5, AKIRIN2, ALDH5A1, ALDH9A1, ALG8, ALKBH1, ALKBH4, ALKBH5, ALOX5, AMDHD2, AMN1, AMPD3, ANAPC16, ANAPC5, ANGPTL6, ANK1, ANKAR, ANKLE2, ANKRD10, ANKRD11, ANKRD12, ANKRD13A, ANKRD13C, ANKRD44, ANKZF1, ANP32B, ANXA6, AP1G2, AP1M1, AP1S3, AP3B1, AP3M1, AP5M1, AP5Z1, APBB1IP, APEX1, APH1A, APH1B, APOBEC3C, APPL1, AQR, ARFGEF2, ARFIP1, ARHGAP15, ARHGAP17, ARHGAP24, ARHGAP25, ARHGAP27, ARHGAP44, ARHGAP9, ARHGEF26, ARID1B, ARID3A, ARID4A, ARID4B, ARID5B, ARL11, ARL4D, ARL5A, ARL6IP6, ARMH1, ARMH3, ARPC3, ARRDC5, ASH1L, ASNS, ATAD5, ATF1, ATF6B, ATF7IP, ATF7IP2, ATG101, ATG12, ATG14, ATG4C, ATG9B, ATIC, ATM, ATOSA, ATP10D, ATP13A1, ATP2A3, ATP2B1, ATP6V1G1, ATP6V1H, ATXN7L3, B4GALT1, BACH2, BAG2, BANK1, BANP, BASP1, BAZ1B, BCAR3, BCAS4, BCL10, BCL11A, BCL2, BCL2A1, BCL7A, BCL7B, BCLAF1, BDP1, BECN1, BEND4, BEND5, BET1, BFSP2, BHLHE41, BICD1, BIN1, BIRC3, BLCAP, BLK, BLM, BLNK, BLOC1S2, BLOC1S6, BMP2K, BOD1L1, BOP1, BORA, BPNT1, BRI3BP, BRIX1, BTF3, BTG1, BTG2, BTLA, BTN2A2, C11orf24, C12orf42, C12orf43, C15orf40, C16orf54, C1D, C1GALT1, C1orf174, C2orf69, C3orf38, CACNA1A, CALHM6, CAMK1D, CAMK2D, CAPG, CARD11, CARF, CARMIL1, CARMIL2, CASP2, CASP7, CASP8AP2, CASP9, CBFA2T3, CBLN3, CBR3, CBR4, CBX1, CCDC106, CCDC112, CCDC117, CCDC122, CCDC141, CCDC191, CCDC32, CCDC50, CCDC69, CCNB1IP1, CCNC, CCNDBP1, CCNG2, CCNI, CCR6, CCR7, CCSER1, CCT3, CD180, CD19, CD1A, CD1C, CD1D, CD200, CD200R1, CD22, CD24, CD27, CD37, CD40, CD47, CD48, CD52, CD53, CD55, CD69, CD70, CD72, CD74, CD79A, CD79B, CD82, CD83, CD86, CDC16, CDC40, CDCA7, CDCA7L, CDK14, CDK19, CDK5RAP1, CDK5RAP2, CDKN2D, CDYL, CEBPZOS, CELSR1, CENPH, CENPM, CENPQ, CENPV, CEP104, CEP135, CEP152, CEP162, CEP170, CEP19, CEP83, CEPT1, CERS4, CFAP251, CFAP68, CHAMP1, CHCHD10, CHCHD7, CHD1, CHD2, CHD7, CHD8, CHD9, CHEK2, CHERP, CHI3L2, CHLSN, CHMP2B, CHMP7, CHORDC1, CHPT1, CHTF8, CIAO2A, CIB1, CIITA, CILK1, CIZ1, CKS1B, CKS2, CLASP2, CLASRP, CLCF1, CLCN7, CLEC17A, CLEC2D, CLK3, CLK4, CLMB, CLMN, CLN5, CLN8, CLNK, CLNS1A, CMPK1, CMTM6, CNFN, CNOT10, CNOT3, CNOT4, CNOT8, CNPY3, CNR1, CNR2, CNTNAP2, CNTRL, COBLL1, COCH, COIL, COL19A1, COL4A4, COL9A2, COL9A3, COMMD3, COMMD6, COPS4, COPS7B, COQ10A, CORO1A, CORO1C, COX10, COX4I1, COX7C, CPNE5, CPSF6, CR1, CR2, CREB3L4, CREBZF, CRIP3, CRKL, CRLF3, CRTC3, CSK, CSNK1G2, CSNK1G3, CSNK2A3, CTCF, CTNNBL1, CTNS, CTSH, CUL2, CWC22, CWF19L1, CWF19L2, CXCR4, CXCR5, CXXC1, CXXC5, CYB561A3, CYB5R4, CYBA, CYBC1, CYFIP2, CYP20A1, CYP2U1, CYTH4, CYTIP, DAP3, DAPP1, DARS1, DAXX, DBF4, DBNDD1, DBNL, DCAF11, DCAF13, DCK, DCLRE1C, DCP1A, DCPH1, DCTPP1, DDHD2, DDI2, DDIT3, DDX10, DDX28, DDX39A, DDX5, DDX6, DEGS1, DENND1C, DENND4A, DENND5B, DERL3, DGAT2, DGKD, DGKG, DHDDS, DHPS, DHTKD1, DHX16, DHX57, DIDO1, DIMT1, DIPK1A, DIS3, DIS3L, DIS3L2, DNAAF2, DNAH1, DNAJA2, DNAJA3, DNAJB14, DNAJB2, DNAJB9, DNAJC10, DNAJC2, DNAJC24, DNAJC4, DNAJC5B, DNAJC9, DND1, DNHD1, DOCK8, DOK1, DOK3, DOK7, DOLPP1, DOP1A, DOP1B, DOT1L, DPEP2, DPF3, DPH5, DRAM2, DTD2, DTNBP1, DTX1, DTX4, DUS2, DUSP22, DYNC2I2, DYRK4, E2F5, EAF2, EBAG9, EBF1, ECHDC1, ECSIT, EDEM2, EED, EEF1A1, EEF1B2, EEF1D, EEF1E1, EEF1G, EEF2, EEIG1, EFCAB11, EFCAB13, EFHC1, EFNA4, EGR3, EHD1, EHMT2, EIF1B, EIF2A, EIF2D, EIF3C, EIF3D, EIF3E, EIF3F, EIF3H, EIF3L, EIF3M, EIF4A2, EIF4E, EIF5, ELF1, ELK4, ELMO1, ELOA, ELOVL5, EMSY, ENO2, ENOPH1, ENTPD4, EPB41, EPB41L5, EPB42, EPC2, EPM2AIP1, EPRS1, EPS15L1, ERAP2, ERGIC1, ERGIC2, ERO1B, ERP29, ERV3-1, ESCO1, ESR2, ETAA1, ETNK1, EVI2B, EXOSC5, EXOSC9, EZH1, EZR, FA2H, FAABTP, FAF1, FAM111B, FAM117A, FAM117B, FAM13B, FAM161A, FAM177B, FAM216A, FAM217B, FAM24B, FAM3C, FAM53C, FAM76A, FANCD2, FAU, FBH1, FBL, FBRS, FBXL3, FBXL4, FBXO11, FBXO4, FBXO44, FBXW11, FBXW8, FCER2, FCGR2B, FCHO1, FCHSD2, FCMR, FCRL1, FCRL2, FCRL3, FCRL5, FCRLA, FCRLB, FDFT1, FDXACB1, FEN1, FGD2, FGD3, FHIP2B, FHIT, FIGNL1, FIP1L1, FKRP, FLI1, FMNL1, FNBP1, FNBP4, FNDC11, FOXP1, FSD1L, FTSJ3, FUBP1, FUT7, FUT8, FXR1, G2E3, GALNT6, GANC, GAPT, GATAD2B, GATD1, GBE1, GBGT1, GCA, GCFC2, GCSAM, GDAP2, GDF11, GDI2, GEMIN6, GEN1, GFM2, GGA2, GKAP1, GLO1, GM2A, GMFB, GMIP, GNA12, GNB5, GNE, GNG3, GNG7, GNPAT, GNPDA2, GORASP1, GPAM, GPAT2, GPATCH4, GPBP1, GPR132, GPR137, GPR157, GPR18, GPR183, GPSM3, GPT2, GPX7, GRAP, GRAPL, GRB2, GRK3, GRK6, GRWD1, GSAP, GSDME, GTF2E2, GTF2IRD2, GTF3A, GTF3C2, GTPBP1, GTPBP2, GTPBP3, GTPBP4, GUCD1, GUCY2C, H2AC6, H3-3A, HADHA, HAGHL, HAUS1, HCLS1, HDAC1, HDAC9, HDHD2, HDIP1, HEATR5B, HECTD4, HELZ2, HEMK1, HERPUD1, HFE, HHEX, HIBCH, HIC2, HIF1AN, HILPDA, HINFP, HINT1, HINT3, HLA-DMA, HLA-DMB, HLA-DOA, HLA-DOB, HLA-DPA1, HLA-DPB1, HLA-DQA1, HLA-DQA2, HLA-DQB1, HLA-DQB2, HLA-DRA, HLA-DRB1, HLA-DRB5, HMBOX1, HMGA1, HMGN1, HMGN2, HNRNPA1, HNRNPK, HPS4, HRK, HSH2D, HSP90AB1, HSPA4, HSPA8, HSPH1, HVCN1, HYCC1, HYLS1, IARS1, IBTK, ICAM3, ICOSLG, IDH3A, IFIT5, IFNAR1, IFNGR2, IFNLR1, IFT46, IFT57, IGFLR1, IGL, IGSF22, IKBKB, IKBKE, IKZF1, IKZF3, IL16, IL23A, IL24, IL27RA, IL2RA, IL4R, IL6, IL7, IMP4, IMPDH2, ING1, ING3, INKA1, INO80, INO80D, INPP5B, INPP5D, INTS10, INTS14, INTS5, INVS, IPO4, IPO9, IQCB1, IQSEC1, IRAG2, IRF2, IRF4, IRF5, IRF8, ISCU, ISG20, ITFG2, ITGAE, ITGB7, ITIH1, ITM2C, ITPR1, ITSN2, IWS1, IZUMO4, JADE2, JKAMP, JRK, KANSL2, KAT2A, KAT6A, KBTBD8, KCNG1, KCNH8, KCNMB3, KCNN4, KDM1B, KDM2A, KDM2B, KDM4B, KDM4C, KDM6B, KDM7A, KHDC4, KHDRBS2, KIAA0040, KIF20B, KIF21B, KLF13, KLF2, KLHL12, KLHL14, KLHL18, KLHL6, KLK1, KMO, KMT2E, KRABD5, KRCC1, KRI1, KYAT1, KYNU, L3HYPDH, L3MBTL3, LACTB, LAPTM5, LARGE2, LARP4, LAT2, LBH, LDAH, LEMD2, LHPP, LIAS, LILRB1, LIMD2, LMBRD1, LMNB1, LONRF1, LPAR5, LRCH4, LRIF1, LRP10, LRPPRC, LRRC37A2, LRRC8D, LRRK2, LRWD1, LSM10, LSM7, LSP1, LTA, LTA4H, LTB, LTBP3, LTV1, LY86, LY9, LYL1, LYN, LYPLAL1, LYRM1, LYRM9, LYSMD2, MACROD2, MAD1L1, MAF1, MAGEF1, MALT1, MAN2B1, MAP3K1, MAP3K7, MAP3K7CL, MAP4K1, MAP4K2, MAP4K4, MAP9, MAPK1IP1L, MAPKAP1, MBD1, MBD4, MCCC1, MCCC2, MCM2, MCM5, MCOLN2, MCTP2, MCUB, MDM4, MDN1, MEAF6, MED18, MED26, MED28, MED30, MED7, MEF2C, MEMO1, METTL14, METTL17, METTL21A, METTL25, METTL25B, METTL3, METTL4, METTL5, METTL6, METTL8, MFAP1, MGME1, MIA3, MICAL3, MICB, MICU2, MIDEAS, MIEF1, MIIP, MIOS, MIS12, MIS18BP1, MKRN1, MKRN2, MLH3, MMP11, MNAT1, MOB1A, MOB3B, MORC3, MORN1, MOXD1, MPHOSPH8, MPI, MREG, MRM2, MRPL42, MRPL46, MRPL49, MRPL50, MRPS25, MRPS26, MRTO4, MS4A1, MSC, MSTO1, MTERF4, MTF2, MTFMT, MTFR1, MTHFD1, MTMR4, MTMR9, MTNAP1, MTPAP, MTPN, MTREX, MTRFR, MTSS1, MTX3, MX2, MYC, MYCBP2, MYL5, MYO1G, MYO7B, MZB1, N4BP2L1, N4BP3, NAA15, NAA30, NACA, NACA2, NAP1L1, NAPEPLD, NAPSA, NBEAL1, NBN, NBPF11, NCF1, NCF4, NCKAP1L, NCOA3, NCR3, NDC80, NDE1, NDEL1, NDRG3, NDUFAF4, NDUFAF8, NEIL1, NEIL2, NEK3, NEK6, NEK8, NELFA, NELFCD, NEMF, NFATC1, NFIX, NFKB2, NFKBID, NFKBIE, NFX1, NFYA, NFYB, NFYC, NGDN, NGLY1, NHLRC3, NIBAN3, NIF3L1, NIN, NIPA2, NIPSNAP3B, NMD3, NOC3L, NOL10, NOLC1, NOP14, NOP16, NOP53, NOP56, NOTCH2, NPIPB5, NPM1, NPRL3, NR1H2, NR2C2AP, NR4A1, NRBF2, NRL, NRM, NRROS, NSA2, NSD1, NSD2, NSD3, NSL1, NSMCE4A, NSUN2, NSUN4, NSUN5, NT5C, NT5C3A, NT5DC1, NUAK2, NUBP1, NUBPL, NUDCD1, NUDCD3, NUDT17, NUDT22, NUFIP1, NUP160, NUP210, NUP54, NUP62, NUP88, NUP98, NVL, NXPH4, OAS1, OAZ1, ODC1, OGA, OGG1, OLA1, OMA1, OPA3, OPN3, ORAI1, ORAI2, ORC3, OSBPL10, OSBPL9, OSER1, OXA1L, OXR1, OXSM, P2RX5, P2RY14, PABIR1, PABPC1, PABPC1L, PABPC3, PABPC4, PABPN1, PAFAH1B1, PAFAH1B2, PAGR1, PAICS, PAIP2, PAK2, PAOX, PARD6A, PARM1, PARP1, PARP14, PARP15, PARVG, PATL2, PATZ1, PAWR, PAX5, PAXIP1, PCDH9, PCED1B, PCNP, PCSK7, PDCD11, PDCD4, PDCD6IP, PDCD7, PDE4B, PDE4DIP, PDE6B, PDE7A, PDIK1L, PDK1, PDLIM1, PDS5B, PDSS2, PEG10, PELP1, PEX11B, PEX16, PEX2, PFDN5, PFKM, PGAM5, PGGT1B, PHACTR1, PHF1, PHF12, PHF21A, PHF3, PHF7, PHKB, PHYKPL, PIAS1, PIGB, PIGF, PIGW, PIK3AP1, PIK3CG, PIKFYVE, PIP4P1, PIP5K1B, PKHD1L1, PKIG, PLAC8, PLAG1, PLCE1, PLCG2, PLCH2, PLD4, PLEKHA2, PLEKHF2, PLEKHG1, PLEKHG7, PLIN3, PLPP5, PM20D2, PMAIP1, PNISR, PNKP, PNN, PNOC, PNPLA7, PNPT1, PNRC1, POLD1, POLD2, POLD4, POLDIP3, POLE3, POLH, POLK, POLM, POLR1C, POLR2J3, POLR2M, POLR3C, POLR3K, POU2AF1, POU2F2, POU5F2, PPFIBP2, PPHLN1, PPIL3, PPM1B, PPM1K, PPP1CC, PPP1R2, PPP1R3E, PPP3CA, PPP3CC, PRCD, PRDM2, PRELID3B, PRICKLE1, PRIM1, PRKAB1, PRKCB, PRKCD, PRKD2, PRKD3, PRPF4, PRPSAP2, PRR13, PRR14, PRR3, PRSS21, PSD3, PSME4, PSPC1, PSPH, PTDSS1, PTGS1, PTK2B, PTPN1, PTPN6, PTRHD1, PUS7L, PWP1, PXK, PYCR2, PYCR3, QRSL1, QSOX2, R3HDM2, R3HDM4, RAB11FIP4, RAB29, RAB30, RAB33B, RAB37, RAB4B, RAB8A, RABEP1, RABEP2, RABGEF1, RABL2B, RABL3, RAC2, RACK1, RAD17, RAD18, RAE1, RAF1, RALGPS2, RASGRF1, RASGRP2, RASGRP3, RASSF6, RBM14, RBM17, RBM26, RBM38, RBM4, RBM4B, RBM6, RBM7, RBMXL1, RCC1L, RCSD1, REL, RELB, RELL2, RELT, REPIN1, REV3L, REXO4, RFC3, RFX3, RFX5, RFXAP, RGP1, RGS19, RHBDD1, RHBDF2, RHEX, RHOBTB2, RHOH, RHOQ, RHOT1, RIC3, RINL, RIOX2, RIPK2, RIPOR1, RIPOR2, RIPOR3, RLF, RMC1, RMI2, RMP64, RNASE6, RNASEH2B, RNASEK, RNASET2, RNF139, RNF141, RNF31, RNF41, RNF43, RNF44, RNGTT, RNMT, RP9, RPA2, RPA3, RPAP1, RPL10A, RPL11, RPL12, RPL13, RPL13A, RPL14, RPL15, RPL17, RPL18, RPL18A, RPL19, RPL21, RPL22, RPL22L1, RPL23, RPL23A, RPL24, RPL26, RPL27, RPL27A, RPL28, RPL29, RPL3, RPL30, RPL31, RPL32, RPL34, RPL35, RPL35A, RPL36, RPL37, RPL37A, RPL38, RPL4, RPL41, RPL5, RPL6, RPL7, RPL7A, RPL7L1, RPL8, RPL9, RPLP0, RPLP1, RPLP2, RPP14, RPP21, RPP30, RPS10, RPS11, RPS12, RPS13, RPS14, RPS15, RPS15A, RPS16, RPS17, RPS18, RPS19, RPS2, RPS20, RPS21, RPS23, RPS24, RPS25, RPS26, RPS27, RPS27A, RPS28, RPS29, RPS3, RPS3A, RPS5, RPS6, RPS6KA5, RPS7, RPS8, RPS9, RPSA, RPUSD1, RPUSD4, RRAS2, RRP1, RRP15, RRP7A, RRP9, RSAD1, RSBN1L, RSL1D1, RSL24D1, RSPRY1, RTCB, RUBCN, RUBCNL, RUNDC1, S1PR4, SAFB, SARS2, SART1, SART3, SBNO1, SCAI, SCAPER, SCFD2, SCIMP, SCN3A, SCO1, SCX, SDAD1, SDE2, SDHA, SDHAF3, SDK2, SDR39U1, SEC62, SEH1L, SEL1L3, SELENOH, SELL, SEMA4B, SEMA7A, SENP5, SERP1, SERTAD2, SESN3, SETBP1, SETD2, SETD6, SETDB2, SETX, SEZ6, SF1, SF3A3, SFMBT1, SFR1, SFSWAP, SGO1, SGSM2, SGSM3, SH2B1, SH2B2, SH3BP5, SH3BP5L, SHISAL2A, SHMT2, SHOC2, SHPRH, SIAH2, SIDT1, SIDT2, SIGLEC10, SIMC1, SIN3B, SINHCAF, SIPA1L1, SIPA1L3, SIRT1, SIT1, SKAP2, SKP2, SLAIN1, SLAMF1, SLAMF6, SLC12A6, SLC15A2, SLC16A4, SLC23A2, SLC25A16, SLC25A17, SLC25A19, SLC25A28, SLC25A32, SLC25A33, SLC25A37, SLC25A42, SLC25A45, SLC25A46, SLC2A1, SLC2A11, SLC2A14, SLC2A3, SLC2A5, SLC2A6, SLC30A4, SLC35A5, SLC35B3, SLC35E2B, SLC35E3, SLC35F5, SLC36A4, SLC37A1, SLC37A2, SLC38A1, SLC38A11, SLC39A3, SLC39A6, SLC45A3, SLC46A3, SLC5A6, SLC60A2, SLC6A16, SLC71A1, SLCO5A1, SLU7, SMAGP, SMAP2, SMARCAD1, SMARCB1, SMARCD1, SMC3, SMC6, SMCHD1, SMDT1, SMG9, SMIM14, SMNDC1, SMPD2, SMU1, SMYD4, SNAPC3, SND1, SNN, SNRNP40, SNRPA1, SNRPD2, SNURF, SNW1, SNX10, SNX11, SNX17, SNX2, SNX22, SNX29, SNX3, SNX5, SNX8, SOBP, SORD, SP100, SP110, SP140, SP140L, SP4, SPATA2L, SPEN, SPG7, SPIB, SPINK2, SPINT2, SPMIP4, SPON1, SPPL2B, SRD5A1, SRPK2, SRPRA, SRSF1, SRSF10, SRSF5, SSH2, SSPN, SSRP1, ST13, ST3GAL5, ST6GAL1, ST6GALNAC4, STAG3, STAMBPL1, STAP1, STAT6, STEAP1B, STIM1, STK16, STK17A, STK17B, STK4, STOML1, STRADB, STRAP, STRBP, STX5, STX7, SUDS3, SUGCT, SUGP2, SUSD3, SUZ12, SWAP70, SYK, SYNC, SYNGR2, SYPL1, SYS1, SYT1, SYT17, SYTL1, SYVN1, TAF15, TAF1A, TAF1D, TAF4B, TAF7, TAGAP, TANK, TAPBP, TARDBP, TAS1R3, TASOR, TATDN1, TBC1D10C, TBC1D22A, TBC1D24, TBX6, TCEA1, TCEANC2, TCF12, TCF3, TCF4, TCL1A, TCL1B, TCOF1, TCP1, TENT5C, TERF2, TEX9, TFB1M, TFEB, TFEC, TGIF1, TGIF2, TGS1, THAP12, THAP6, THG1L, THOC3, THOC5, THUMPD1, THUMPD2, TIA1, TIAL1, TIFA, TIGD1, TIMCC, TIMM10B, TINF2, TIPIN, TJAP1, TKFC, TLE1, TLK1, TLR1, TLR10, TLR6, TM9SF1, TMED8, TMEM131L, TMEM154, TMEM156, TMEM170A, TMEM184C, TMEM185B, TMEM191B, TMEM192, TMEM216, TMEM243, TMEM248, TMEM38B, TMEM41B, TMEM69, TMEM80, TMF1, TNFAIP8, TNFRSF13B, TNFRSF13C, TNFRSF14, TNFRSF17, TNNC2, TNNI2, TNPO3, TNRC6A, TNRC6B, TOMM22, TOMM34, TOMM7, TONSL, TOR3A, TP53, TP53BP1, TP53RK, TPD52, TRAF3, TRAF3IP3, TRAF4, TRAF5, TRAFD1, TRAPPC14, TRIB3, TRIM13, TRIM26, TRIM38, TRIM44, TRIM58, TRIM73, TRIP11, TRMT10C, TRMT1L, TRMT61B, TRPM7, TSC22D2, TSN, TSPAN13, TSPAN3, TSPAN33, TSR1, TSTD1, TTC14, TTC21A, TTC21B, TTC7A, TTC9, TTI2, TUBA4A, TUBGCP3, TUBGCP4, TUBGCP5, TULP4, TUT4, TXLNB, TXNIP, TYSND1, TYW1, TYW3, U2AF1L4, UBA2, UBA52, UBE2D2, UBE2G1, UBE2I, UBE2J1, UBE2N, UBE2T, UBE2W, UBL7, UBQLN1, UBXN1, UBXN2B, UBXN7, UCP2, UGT8, UHMK1, UHRF2, UIMC1, ULK3, UNK, UPF2, USE1, USF3, USP1, USP12, USP15, USP16, USP3, USP48, USP6NL, USP8, USPL1, UTP4, UTP6, UVRAG, VAMP1, VAMP2, VAMP4, VARS2, VAV2, VAV3, VCPKMT, VEGFB, VIPAS39, VNN2, VOPP1, VPREB3, VPS35, VPS36, VPS51, VRK3, WASHC4, WASHC5, WBP2, WBP2NL, WDFY4, WDPCP, WDR11, WDR12, WDR24, WDR43, WDR75, WDR77, WEE1, WNT10A, WRAP53, XAB2, XTBD1, YBEY, YDJC, YEATS4, YIPF4, YJEFN3, YPEL5, YRDC, YTHDC2, YWHAZ, ZBED5, ZBED6, ZBP1, ZBTB1, ZBTB20, ZBTB24, ZBTB32, ZBTB44, ZC2HC1A, ZC3H12D, ZC3H8, ZCCHC10, ZCCHC7, ZCWPW1, ZDBF2, ZDHHC2, ZDHHC21, ZDHHC23, ZFAND1, ZFAND6, ZFP57, ZFP82, ZHX1-C8orf76, ZHX2, ZMYM6, ZMYND8, ZNF100, ZNF107, ZNF136, ZNF14, ZNF141, ZNF148, ZNF154, ZNF165, ZNF169, ZNF18, ZNF180, ZNF200, ZNF208, ZNF22, ZNF224, ZNF227, ZNF230, ZNF236, ZNF24, ZNF248, ZNF254, ZNF257, ZNF267, ZNF274, ZNF280B, ZNF292, ZNF296, ZNF3, ZNF318, ZNF322, ZNF33B, ZNF346, ZNF35, ZNF383, ZNF394, ZNF397, ZNF415, ZNF420, ZNF43, ZNF430, ZNF431, ZNF439, ZNF441, ZNF451, ZNF468, ZNF493, ZNF500, ZNF502, ZNF506, ZNF507, ZNF518A, ZNF519, ZNF532, ZNF540, ZNF563, ZNF566, ZNF573, ZNF581, ZNF585A, ZNF587B, ZNF589, ZNF605, ZNF606, ZNF622, ZNF626, ZNF644, ZNF649, ZNF652, ZNF670, ZNF671, ZNF672, ZNF675, ZNF681, ZNF682, ZNF691, ZNF700, ZNF706, ZNF714, ZNF717, ZNF737, ZNF740, ZNF747, ZNF75A, ZNF76, ZNF766, ZNF770, ZNF776, ZNF791, ZNF804A, ZNF814, ZNF816-ZNF321P, ZNF821, ZNF83, ZNF844, ZNF860, ZNF865, ZNF90, ZNF92, ZNF93, ZNG1A, ZNG1B, ZNHIT3, ZRANB2, ZSCAN30, ZSCAN9, ZZZ3
